Paper: PMC7985438
Source: Rummagene, which extracts columns of genes from supplementary tables. Genes are given as human symbols even where the study used another organism, and not in the table's order.

Column: fonc-11-621373.nxml--Gene_markers
Caption: most of biomarkers expression in immune cells in HCC ( Supplementary Figure S2 and **Table 2**)  Correlation analysis between Nuf2 and biomarker genes of immune cells in HCCFDRCD8ACD8BCD3DCD3ECD2CD19CD79ACD86CD115CCL2CD68IL10iNOSIRF5COX2CD163VSIG4MS4A4ACD66bCD11bCCR7KIR2DL1KIR2DL3KIR2DL4KIR3DL1KIR3DL2KIR3DL3KIR2DS4HLA-DPB1HLA-DQB1HLA-DRAHLA-DPA1BDCA-1BDCA-4CD11cT-betSTAT4STAT1IFN-γTNF-αGATA3STAT6STAT5AIL13BCL6IL21STAT3IL17AFOXP3CCR8STAT5BTGFβPD-1CTLA4LAG3TIM-3GZMBTOXTIGIT
Genes (49): BCL6 CCL2 CCR7 CCR8 CD163 CD19 CD2 CD3D CD3E CD68 CD79A CD86 CD8A CD8B CEACAM8 CSF1R CTLA4 FOXP3 GATA3 GZMB HLA-DPA1 HLA-DPB1 HLA-DQB1 HLA-DRA IL10 IL13 IL17A IL21 IRF5 KIR2DL1 KIR2DL3 KIR2DL4 KIR2DS4 KIR3DL1 KIR3DL2 KIR3DL3 LAG3 MS4A4A MT-CO2 STAT1 STAT3 STAT4 STAT5A STAT5B STAT6 TBX21 TIGIT TOX VSIG4
